Paper: PMC6911102
Gene lists read by software from the paper's tables and supplementary files (Rummagene). Names were converted to human gene symbols, whatever the organism studied; row order is not kept.

Column: 41467_2019_13674_MOESM5_ESM.xlsx-SDW-Unnamed_5
Caption: Suplementary Data 2
Genes (46): HDAC9 GPHN GBE1 CDK14 PCCA SMYD3 ROBO1 VSTM2A KLF8 FBXL17 ELMO1 CRPPA SLC39A11 HDAC4 ARB2A BTBD9 ARHGAP15 SDCCAG8 AKT3 RXFP1 TPK1 QTMAN NELL1 ASCC3 SEMA5A DACH1 GRIN3A FGGY VRK2 TMEM117 SH3BGRL FER ELP4 AOPEP IPO11 COMMD10 CHM LINGO2 OPCML GLRA3 SLC16A7 KIAA1328 CAMKMT MIPOL1 ASTN2 EPHA5

Column: 41467_2019_13674_MOESM4_ESM.xlsx-Feuille1-Unnamed_6
Caption: Suplementary Data 1
Genes (55): GPC5 UBE3D DIAPH2 MBD5 PUDP DEPDC4 ARL15 BCKDHB TBC1D32 FARS2 FOXP2 CNTLN ATP11C THSD7A XRCC4 ARHGAP42 WWOX VCX2 KLF12 STS SUPT3H FHIT METTL15 RTTN RSRC1 RFX3 CD226 KCND2 STXBP5 ORC4 ZFHX3 STPG2 ACTR6 PIBF1 NBAS EXOC4 MID1 EXT1 NBEA LRRN3 MCTP1 ZNF407 GRIA4 SLF1 MAB21L1 IMMP2L RPA4 GMDS SUCLG2 CEP128 TMTC2 IMPG1 DIAPH3 LARGE1 BLTP3B
